Source: Rummagene, which extracts columns of genes from supplementary tables. Genes are given as human symbols even where the study used another organism, and not in the table's order.

Genes (118): STK3, TNC, BZW2, MTRF1L, GRM1, TNFSF8, COX19, SMC5, ISCA1, PSMA2, FAM219A, PIGO, APTX, DNAH11, CHMP5, GLIS3, SLC18A1, ASB4, MAD1L1, CYP3A4, GNA12, SLC45A4, KAT6A, ABCA13, STOML2, SLC46A2, DEPTOR, GPR21, CNTNAP3B, KCNH2, NEK6, EYA1, DNAJC2, ZNF484, SPAG1, SLC7A2, FAM20C, TACC1, IZUMO3, TCAF2, LY6H, NTAQ1, CCDC136, BPGM, ARID1B, CCL24, ZBTB26, PDCD2, STAR, GLI4, ZNF618, ZNF853, GRM8, ABHD17B, HINT2, SPATA31A6, NRCAM, MSANTD3, CLU, CALCR, SYBU, C1GALT1, LSMEM1, CAV1, PPP2R2A, CYREN, CD72, HHLA1, DYNLT1, COLEC10, TAL2, SEMA3E, PHF24, TMEM196, FAM120AOS, WHRN, FBXL13, TSTD2, MIOS, RALGPS1, CTSL, KLHL7, GSDMD, ZNF746, FGD3, RGS3, DOCK8, NFIL3, TMEM270, CNPY1, RRM2B, DNAI1, CRISPLD1, KIF27, SH2D4A, AQP7, GARNL3, NCF1, ASL, C8orf82, NIBAN2, LRRC69, CLEC2L, ZNF316, RNF19A, ZNF169, OR1L3, FGL1, ACHE, YAE1, PEX3, FBXL6, SMARCA2, WDR38, RBIS, TNFAIP3, CA1, MSMP
Column: CTM2-12-e966-s001.xlsx-E-Gene_symbol
Caption: of 399 consecutive hospitalized patients with COVID‐19 (345 noncritical and 54 critical patients; Table **S1**)  Supporting tables information  Click here for additional data file

Paper: PMC9286531
